Paper: PMC6391488
Gene lists read by software from the paper's tables and supplementary files (Rummagene). Names were converted to human gene symbols, whatever the organism studied; row order is not kept.

Column: 41598_2019_Article_39370.nxml--Gene
Caption: UK and treated with Ambion DNA-free (Life Technologies, Paisley, UK). cDNA was made from **1**  Primer sequences used in quantitative PCR18S rRNAMMP1MMP2MMP3MMP8MMP9MMP13SCXTNMDTNCCOL1A1COMPTHBS4SOX9IL1R1IL1R2IL1RN
Genes (16): COMP, MMP8, SOX9, MMP2, THBS4, COL1A1, IL1R2, SCX, IL1R1, TNMD, MMP9, TNC, MMP1, MMP13, MMP3, IL1RN
